Paper: PMC2360455
Gene lists read by software from the paper's tables and supplementary files (Rummagene). Names were converted to human gene symbols, whatever the organism studied; row order is not kept.

Column: 6604003a.nxml--Unnamed_1
Caption: sample was four-fold greater or lower than in untreated TaY cells are summarised in **Table 1**  Identification of genes affected by bortezomib treatmentHSPA1ASTIP1CDC37HSPA1BHMOX1HSPCBGHREDARADDHSPCAHSF1FAF1ANAPC5IL1R1SNCACGREF1TLR4TNFRSF7IL18R1NFKBIAGADD45BCUL1TCEAL1VEGFBTDGF1IL6BCL2TCF4IL23ATCF7L2
Genes (29): NFKBIA, FAF1, ANAPC5, TCF4, CUL1, TLR4, HSP90AA1, IL18R1, CDC37, GHR, HSPA1A, BCL2, CGREF1, STIP1, IL6, CD27, VEGFB, IL1R1, IL23A, HSF1, TCF7L2, EDARADD, GADD45B, HMOX1, TCEAL1, CRIPTO, HSP90AB1, SNCA, HSPA1B
